Paper: PMC3823612
Source: Rummagene, which extracts columns of genes from supplementary tables. Genes are given as human symbols even where the study used another organism, and not in the table's order.

Column: pone.0079547.s002.xlsx-Supplement2-_SNP_Longi_Female-Unnamed_0; pone.0079547.s003.xlsx-Supplement3-_SNP_Longi_Male-Unnamed_0
Caption: MC4R, CADM2 and MTCH2 reached a Bonferroni significance threshold of 0.0016 in the meta-analysis (**Table S2**)  Longitudinal association analysis results for each of the 32 BMI SNPs against BMI, weight and height in females from ALSPAC and Raine, in addition to the meta-analysis summary(XLSX)  Click here for additional data file
Genes (21): LMX1B ZNF608 CADM2 BDNF FAIM2 PRKD1 LRP1B SEC16B KCTD15 LINGO2 NRXN3 NEGR1 MC4R GNPDA2 TMEM18 TNNI3K FTO PTBP2 FANCL TFAP2B SLC39A8
